Paper: PMC11466183
Gene lists read by software from the paper's tables and supplementary files (Rummagene). Names were converted to human gene symbols, whatever the organism studied; row order is not kept.

Column: jciinsight-9-179876-s212.xlsx-Efferocytosis-related_genes-Efferocytosis_Related_Gene_List
Genes (120): ABCA1, ABCC11, ABCG1, ACKR2, ADAM9, ALDH2, ALOX12, ALOX15B, ANXA1, ANXA2, APOE, ARHGEF33, AXL, C1QB, C3, CALR, CASP1, CASP3, CD14, CD163, CD274, CD300LF, CD47, CD5L, CD99, CH25H, CLU, CRK, CTSB, CXCL16, DYNLT1, EDIL3, EGLN3, ELANE, FGL2, FN1, FPR2, FPR3, GABARAP, GAPDH, GAS6, GATA2, GPR101, GPR18, HAVCR1, HIF1A, HMGB1, ID3, IFNB1, IGF2R, IL10, IL1B, IL1R1, IL1RN, IL33, IL6, IL6R, IRF3, ITGAV, ITGB3, ITGB5, KNG1, LGALS3, LGR6, LRP1, MAP3K8, MBL2, MERTK, MFGE8, MPO, MSR1, MTOR, NCF1, NFE2L2, NLRP3, NRF1, NRP2, NTN1, PELI1, PHACTR1, PLAUR, PLCG1, PLG, PLGRKT, PPARG, PROS1, PTPN6, QPCTL, RAB17, RAC1, RHOA, ROCK1, S1PR5, SCARB1, SCARF1, SERPINA1, SFTPD, SIAH2, SIRPA, SIRT1, SIRT6, STAT3, TGFB1, TGFB3, TGM2, TIMD4, TLR2, TLR3, TLR9, TNFSF13B, TREM2, TYRO3, UBE2D3, UCP2, VEGFA, VSIG4, VTN, WDFY3, XKR4, XRCC4

Column: jciinsight-9-179876-s212.xlsx-Efferocytosis-related_genes-Differentially_Expressed_Efferocytosis_Related_Genes_in_Cluster_4
Genes (55): ABCA1, ADAM9, ALDH2, ALOX15B, APOE, AXL, C1QB, CASP1, CD14, CD163, CD300LF, CD99, CH25H, CLU, CRK, CTSB, CXCL16, FGL2, FN1, GABARAP, GAS6, HIF1A, HMGB1, ID3, IGF2R, IL10, IL1B, IL1R1, ITGAV, ITGB5, LGALS3, LRP1, MAP3K8, MERTK, MFGE8, MSR1, NCF1, NLRP3, NRP2, PELI1, PPARG, QPCTL, RAC1, RHOA, ROCK1, SERPINA1, SIAH2, SIRPA, STAT3, TLR2, TNFSF13B, TREM2, UBE2D3, VEGFA, VSIG4

Column: jciinsight-9-179876-s212.xlsx-Efferocytosis-related_genes-Downregulated_in_CLAD_vs_DT_Cluster_4
Genes (45): ABCA1, ADAM9, ALDH2, ALOX15B, APOE, AXL, C1QB, CD163, CD99, CH25H, CLU, CRK, CTSB, CXCL16, FN1, GAS6, HIF1A, HMGB1, ID3, IGF2R, IL10, IL1R1, ITGAV, ITGB5, LRP1, MAP3K8, MERTK, MFGE8, MSR1, NLRP3, NRP2, PELI1, PPARG, QPCTL, RAC1, RHOA, ROCK1, SIAH2, SIRPA, STAT3, TLR2, TREM2, UBE2D3, VEGFA, VSIG4

Column: jciinsight-9-179876-s212.xlsx-Efferocytosis-related_genes-Upregulated_in_CLAD_vs_DT_Cluster_4
Genes (10): CASP1, CD14, CD300LF, FGL2, GABARAP, IL1B, LGALS3, NCF1, SERPINA1, TNFSF13B

Column: jciinsight-9-179876-s213.xlsx-Sheet1-MerTK-efferocytosis_Related_Gene_List
Genes (69): ABCA1, ABCG1, ADAM9, ANXA2, AXL, C3, CALR, CASP1, CASP3, CD14, CD274, CD300LF, CD47, CD5L, CLU, CRK, DYNLT1, ELANE, FN1, FPR2, GAS6, GATA2, HAVCR1, HMGB1, IFNB1, IGF2R, IL1B, IL1RN, IL33, IL6, IL6R, IRF3, ITGAV, ITGB3, ITGB5, KNG1, LGALS3, MBL2, MERTK, MFGE8, MSR1, MTOR, NCF1, NFE2L2, NLRP3, NRF1, NRP2, NTN1, PLAUR, PLCG1, PLG, PPARG, PROS1, PTPN6, RHOA, S1PR5, SCARF1, SERPINA1, SIRPA, TGFB1, TGFB3, TGM2, TIMD4, TLR3, TLR9, TNFSF13B, TYRO3, UBE2D3, VTN

Column: jciinsight-9-179876-s213.xlsx-Sheet1-Downregulated_in_CLAD_vs_DT_Cluster_4
Genes (20): ABCA1, ADAM9, AXL, CLU, CRK, FN1, GAS6, HMGB1, IGF2R, ITGAV, ITGB5, MERTK, MFGE8, MSR1, NLRP3, NRP2, PPARG, RHOA, SIRPA, UBE2D3

Column: jciinsight-9-179876-s213.xlsx-Sheet1-Upregulated_in_CLAD_vs_DT_Cluster_4
Genes (8): CASP1, CD14, CD300LF, IL1B, LGALS3, NCF1, SERPINA1, TNFSF13B
